Paper: PMC9298917
Source: Rummagene, which extracts columns of genes from supplementary tables. Genes are given as human symbols even where the study used another organism, and not in the table's order.

Column: Table1.XLSX-Sheet2-Supplementary_Table_1_Biallelic_pathogenic_variants_filtering_by_routine_WES_analysis
Caption: Click here for additional data file
Genes (14): ADGRG2 ANKRD36B AR BCORL1 DBF4 DNAI7 FCGBP HMCN2 ITPR3 MUC4 PNPLA7 TDG TTN WNK3
